Paper: PMC11667234
Source: Rummagene, which extracts columns of genes from supplementary tables. Genes are given as human symbols even where the study used another organism, and not in the table's order.

Column: thnov15p0001s1.pdf-1-Gene
Genes (22): APMAP CD276 CD44 CD63 CLIC1 PGRMC1 PTRH2 REEP5 RPN1 RYR3 SEC22B SEC61A2 SLC16A3 SLC16A7 SLC25A5 SOAT1 SURF4 TECR TFRC TMCO1 TOMM70 TUBB3

Column: thnov15p0001s1.pdf-2-SLC25A6
Genes (13): ATP2B4 CKAP4 CLIC4 DCD DPP4 LRRC59 MMP14 RRBP1 SEC61B SLC25A4 TMED10 VAPA VDAC1
